Source: Rummagene, which extracts columns of genes from supplementary tables. Genes are given as human symbols even where the study used another organism, and not in the table's order.

Genes (9): IL1RN, IL4, IL17A, IL9, IL2, IL15, IL6, IL13, IL10
Column: fimmu-12-720716.nxml--Week_1_postpartum
Caption: **Table 1**  Concentration (ng/l) of cytokines in milk samples of study and control group women over timeImmune FactorsIFN- γIL-1βIL-1raIL-2IL-4IL-6IL-9IL-10IL-12 (p70)IL-13IL-15IL-17TNF-α

Paper: PMC8350512
